Paper: PMC11830668
Source: Rummagene, which extracts columns of genes from supplementary tables. Genes are given as human symbols even where the study used another organism, and not in the table's order.

Column: Table1.xlsx-Table_3-Unnamed_4
Genes (49): ATP1A1 ATP1B1 ATP5IF1 ATP5PB CANX COPZ1 CPOX DDX18 DDX21 ECI1 ETF1 GRPEL1 HNRNPA0 HPDL HSPH1 IGF2BP1 ILF3 MATR3 MTREX NAP1L1 NAPA NPEPPS NXF1 ODR4 OLA1 PAFAH1B3 PDZK1 PIGT PLEC PLS1 RBBP7 RDX RPL10 RPL17 RPL21 RPL22 RPL9 RPS11 RPS3 RPS4X RPS6 RPS8 SEC23A SRP9 TIMCC TM9SF4 UQCRC1 USP7 VAPB

Column: Table1.xlsx-Table_4-Unnamed_4
Genes (165): ACTL8 AHCY AIFM1 ALDH1A1 ALDH9A1 APIP APLP2 ATP1B1 ATP5ME ATP5PD ATP5PO ATP6V1A BAG3 BCAP31 BIN1 CANX CAP1 CBR1 CCDC47 CD46 CDH17 CES1 CHMP1B CKAP4 CKB CNDP2 COX4I1 COX6C CRK CXADR CYB5A CYC1 DCD DFFA DNAJA3 DNAJC19 DNAJC9 DPYSL3 DSC2 EMD ENO1 F11R FAH FAM3C GHITM GLG1 GMDS GOT1 GSR H2AX H4C1 HCCS HEXIM1 HGD HINT2 HMGCS1 IDE ITGA2 ITGB1 JTB KIAA2013 KRR1 KRT18 L1CAM LAP3 LDHB LEO1 LETM1 LMAN2 LMAN2L LMNB1 LMNB2 LRRC59 MANBAL MAT2A MAT2B ME1 MESD MISP MPHOSPH10 MRI1 MRPL11 MRPL47 NANS NASP NDUFAF2 NECTIN2 NUDC NUP43 PAFAH1B1 PAFAH1B2 PAWR PCNP PDS5A PGAM1 PGK1 PGRMC1 PGRMC2 PHB1 PHPT1 PIP PLPP3 PODXL PPA1 PPAT PPIL1 PPIL4 PPM1G PPP1R14B PRDX2 PREP PRTFDC1 PRXL2A PSAT1 PSMD11 PSMG1 PTMS RBBP5 RBM22 RPL10A RPL35 RPL36 RPS25 RSU1 RTF1 SAMM50 SCARB1 SCRN1 SDC4 SEPHS1 SGTA SHMT1 SHTN1 SLC2A1 SLC44A1 SLC44A2 SNX3 SPOUT1 SRA1 SSR4 STIP1 STOML2 STRAP SUB1 TMED10 TMED4 TMED9 TMEM109 TMEM51 TMX1 TOMM20 TPR TSPAN8 TXLNA UBE2L3 UBXN4 UQCRQ VAPA VAPB VDAC1 VTI1B VTN YWHAB YWHAG YWHAQ

Column: Table1.xlsx-Table_5-Unnamed_4
Genes (255): AATF ACAT2 AFG3L2 AHCY AIFM1 ALDH1A1 ALDH9A1 APIP ARL3 ARL6IP5 ATP1A1 ATP1B1 ATP5ME ATP5PD ATP5PO B4GAT1 BAG3 BCAP31 BRIX1 C2orf72 CANX CBR1 CCDC47 CD46 CDH17 CDH3 CHDH CHMP1B CHMP4B CKAP4 CKAP5 CKB CNDP2 COX4I1 COX6C COXFA4 CPPED1 CRIP1 CXADR CYB5A CYC1 DCTPP1 DDX18 DDX21 DHX9 DNAJA3 DNAJC1 DNAJC19 DNAJC9 DPYSL3 DSC2 EDF1 EEA1 EIF2S2 ELAVL1 EMC2 EMD ENDOD1 ENO1 ESYT1 F11R FAH FAM3C FKBP2 GALNT2 GAPDH GAR1 GCSH GHITM GLG1 GLO1 GLUL GMDS GOT1 GPC3 GSR GSS H2AX HCCS HEXIM1 HGD HINT2 HMGCS1 HNRNPA0 HNRNPH3 IDE IDI1 IGF2BP1 IGF2BP3 IGF2R IMP3 ITGA2 ITGB1 JTB KIAA2013 KRR1 KRT18 L1CAM LAP3 LDHB LEO1 LETM1 LMAN2 LMAN2L LMNB1 LMNB2 LRRC59 LSM2 MANBAL MAT2A MAT2B ME1 MESD MIA3 MIF MISP MPHOSPH10 MPZL1 MRI1 MRPL11 MRPL44 MRPL47 MRPS26 MRTO4 MT-CO2 NANS NASP NAXD NDUFAF2 NDUFS3 NENF NHERF1 NIT1 NOP2 NUCKS1 NUDC NUP43 PAFAH1B1 PAFAH1B2 PCNA PCNP PDS5A PEBP1 PEPD PEX14 PFDN6 PGAM1 PGK1 PGRMC1 PGRMC2 PHB1 PHPT1 PIP PLBD2 PLIN2 PLPP3 PNKD PNN PODXL PPAT PPIL1 PPIL4 PPP1CB PPP1R14B PPP6C PRDX2 PREP PRTFDC1 PRXL2A PSMG1 PTMS PURB RAB21 RAB23 RAD23B REEP5 RP2 RPL10A RPL13 RPL21 RPL35 RPL36 RPL38 RPL6 RPL7 RPS14 RPS18 RPS25 RPS4X RRP1 SAMM50 SCARB1 SCCPDH SCRN1 SEC22B SEPHS1 SET SF1 SH3BGRL SHMT1 SHTN1 SLC25A1 SLC25A24 SLC25A5 SLC25A6 SLC2A1 SLC2A3 SLC44A1 SLC44A2 SORT1 SPOUT1 SRA1 SRSF5 SSR4 SSRP1 STMN1 STOML2 STRAP STS STT3A SUPT16H TACSTD2 TMA7 TMED10 TMED4 TMED9 TMEM109 TMEM214 TMEM51 TMPO TMSB4X TMX1 TMX2 TOMM20 TOMM22 TOMM70 TPI1 TPR TRA2A TRIR TSPAN8 TXN UBE2L3 UBXN4 UQCRQ UTP18 VAPA VAPB VDAC1 VDAC2 VDAC3 VTI1B YAP1 YWHAB YWHAE

Column: Table1.xlsx-Table_14-Supplementary_Table_14_The_node_degrees_number_of_interactions_from_STRING_analysis_of_DRPs_identified_in_CACO-2_after_co-culture_with_A_simplex_larvae
Genes (48): ATP1A1 ATP1B1 ATP5IF1 ATP5PB CANX COPZ1 CPOX DDX18 DDX21 ECI1 ETF1 GRPEL1 HNRNPA0 HPDL HSPH1 IGF2BP1 ILF3 MTREX NAP1L1 NAPA NPEPPS NXF1 ODR4 OLA1 PAFAH1B3 PDZK1 PIGT PLEC PLS1 RBBP7 RDX RPL10 RPL17 RPL21 RPL22 RPL9 RPS11 RPS3 RPS4X RPS6 RPS8 SEC23A SRP9 TIMCC TM9SF4 UQCRC1 USP7 VAPB

Column: Table1.xlsx-Table_16-Supplementary_Table_16_The_node_degrees_number_of_interactions_from_STRING_analysis_of_DRPs_identified_in_CACO-2_after_treatment_with_low_concentration_of_Anis-Evs
Genes (163): ACTL8 AHCY AIFM1 ALDH1A1 ALDH9A1 APIP APLP2 ATP1B1 ATP5ME ATP5PD ATP5PO ATP6V1A BAG3 BCAP31 BIN1 CANX CAP1 CBR1 CCDC47 CD46 CDH17 CES1 CHMP1B CKAP4 CKB CNDP2 COX4I1 COX6C CRK CXADR CYB5A CYC1 DCD DFFA DNAJA3 DNAJC19 DNAJC9 DPYSL3 DSC2 EMD ENO1 F11R FAH FAM3C GHITM GLG1 GMDS GOT1 GSR H2AX H4C6 HCCS HEXIM1 HGD HINT2 HMGCS1 IDE ITGA2 ITGB1 JTB KIAA2013 KRR1 KRT18 L1CAM LAP3 LEO1 LETM1 LMAN2 LMAN2L LMNB1 LMNB2 LRRC59 MANBAL MAT2A MAT2B ME1 MESD MISP MPHOSPH10 MRI1 MRPL11 MRPL47 NANS NASP NDUFAF2 NECTIN2 NUDC NUP43 PAFAH1B1 PAFAH1B2 PAWR PCNP PDS5A PGAM1 PGRMC1 PGRMC2 PHB1 PHPT1 PIP PLPP3 PODXL PPA1 PPAT PPIL1 PPIL4 PPM1G PPP1R14B PRDX2 PREP PRTFDC1 PRXL2A PSAT1 PSMD11 PSMG1 PTMS RBBP5 RBM22 RPL10A RPL35 RPL36 RPS25 RSU1 RTF1 SAMM50 SCARB1 SCRN1 SDC4 SEPHS1 SGTA SHMT1 SHTN1 SLC2A1 SLC44A1 SLC44A2 SNX3 SPOUT1 SRA1 SSR4 STIP1 STOML2 STRAP SUB1 TMED10 TMED4 TMED9 TMEM109 TMEM51 TMX1 TOMM20 TPR TSPAN8 TXLNA UBE2L3 UBXN4 UQCRQ VAPA VAPB VDAC1 VTI1B VTN YWHAB YWHAG YWHAQ

Column: Table1.xlsx-Table_18-Supplementary_Table_18_The_node_degrees_number_of_interactions_from_STRING_analysis_of_DRPs_identified_in_CACO-2_after_treatment_with_high_concentration_of_Anis-Evs
Genes (252): AATF ACAT2 AFG3L2 AHCY AIFM1 ALDH1A1 ALDH9A1 APIP ARL6IP5 ATP1A1 ATP1B1 ATP5ME ATP5PD ATP5PO B4GAT1 BAG3 BCAP31 BRIX1 C2orf72 CANX CBR1 CCDC47 CD46 CDH17 CDH3 CHDH CHMP1B CHMP4B CKAP4 CKAP5 CKB CNDP2 COX4I1 COX6C COXFA4 CPPED1 CRIP1 CXADR CYB5A CYC1 DCTPP1 DDX18 DDX21 DHX9 DNAJA3 DNAJC1 DNAJC19 DNAJC9 DPYSL3 DSC2 EDF1 EEA1 EIF2S2 ELAVL1 EMC2 EMD ENDOD1 ENO1 ESYT1 F11R FAH FAM3C FKBP2 GALNT2 GAPDH GAR1 GCSH GHITM GLG1 GLO1 GLUL GMDS GOT1 GPC3 GSR GSS H2AX H4C1 HCCS HEXIM1 HGD HINT2 HMGCS1 HNRNPA0 HNRNPH3 IDE IDI1 IGF2BP1 IGF2BP3 IGF2R IMP3 ITGA2 ITGB1 JTB KIAA2013 KRR1 KRT18 L1CAM LAP3 LEO1 LETM1 LMAN2 LMAN2L LMNB1 LMNB2 LRRC59 MANBAL MAT2A MAT2B ME1 MESD MIA3 MIF MISP MPHOSPH10 MPZL1 MRI1 MRPL11 MRPL44 MRPL47 MRPS26 MRTO4 MT-CO2 NANS NASP NAXD NDUFAF2 NDUFS3 NENF NHERF1 NIT1 NOP2 NUCKS1 NUDC NUP43 PAFAH1B1 PAFAH1B2 PCNA PCNP PDS5A PEBP1 PEPD PEX14 PFDN6 PGAM1 PGRMC1 PGRMC2 PHB1 PHPT1 PIP PLBD2 PLIN2 PLPP3 PNKD PNN PODXL PPAT PPIL1 PPIL4 PPP1CB PPP1R14B PPP6C PRDX2 PREP PRTFDC1 PRXL2A PSMG1 PTMS PURB RAB21 RAB23 RAD23B REEP5 RP2 RPL10A RPL13 RPL21 RPL35 RPL36 RPL38 RPL6 RPL7 RPS14 RPS18 RPS25 RPS4X RRP1 SAMM50 SCARB1 SCCPDH SCRN1 SEC22B SEPHS1 SET SF1 SH3BGRL SHMT1 SHTN1 SLC25A1 SLC25A24 SLC25A5 SLC25A6 SLC2A1 SLC2A3 SLC44A1 SLC44A2 SORT1 SPOUT1 SRA1 SRSF5 SSR4 SSRP1 STMN1 STOML2 STRAP STS STT3A SUPT16H TACSTD2 TMA7 TMED10 TMED4 TMED9 TMEM109 TMEM214 TMEM51 TMPO TMSB4X TMX1 TMX2 TOMM20 TOMM22 TOMM70 TPI1 TPR TRA2A TRIR TSPAN8 TXN UBE2L3 UBXN4 UQCRQ UTP18 VAPA VAPB VDAC1 VDAC2 VDAC3 VTI1B YAP1 YWHAB YWHAE
